Gene lists read by software from the paper's tables and supplementary files (Rummagene). Names were converted to human gene symbols, whatever the organism studied; row order is not kept.

Genes (8): CRY2, DBP, CRY1, CLOCK, BMAL1, RORA, PER2, KDM8
Column: pbio.2006145.s013.xlsx-Fig_1B_S1-Unnamed_0; pbio.2006145.s013.xlsx-Fig_1B_S1-Unnamed_22
Caption: Numerical data underlying figures.(XLSX)  Click here for additional data file

Paper: PMC6291157
